Paper: PMC12615678
Gene lists read by software from the paper's tables and supplementary files (Rummagene). Names were converted to human gene symbols, whatever the organism studied; row order is not kept.

Column: 41467_2025_65950_MOESM17_ESM.xlsx-Figure_5H-Unnamed_1
Genes (5): ATM, ATR, CHEK1, PCNA, PHGDH
